Paper: PMC4833866 (part 2 of 2)
Gene lists read by software from the paper's tables and supplementary files (Rummagene). Names were converted to human gene symbols, whatever the organism studied; row order is not kept.

Column: ncomms11256-s9.xlsx-3-Human_Gene; ncomms11256-s9.xlsx-4-List_includes_2
Caption: Supplementary Data 8Combined analysis of mutations, expression, copy number and methylation for human GIS genes in colorectal and ovarian cancer
Genes (227): ABR, ACTR8, APLF, APTX, ASF1A, ATAD2, ATAD5, ATM, ATR, ATRIP, ATRX, BCR, BLM, BRCA1, BRCA2, BRIP1, BRSK1, BRSK2, CAMKK1, CAMKK2, CCNB1, CCNB2, CCNH, CCNK, CCNT1, CCNT2, CCS, CDC20B, CDC50A, CDC73, CETN2, CHAF1A, CHEK1, CHEK2, CHMP6, CHTF18, CLSPN, CRY1, CRY2, CSNK2B, CSTF2, CSTF2T, CUL3, DCLRE1C, DDB1, DDB2, DDX11, DHX58, DLD, DNA2, DNAJA2, DNAJA4, DOT1L, EME1, EME2, ERCC1, ERCC2, ERCC3, ERCC4, ERCC5, ERCC6, EXO1, FAAP24, FAN1, FANCA, FANCB, FANCC, FANCD2, FANCE, FANCF, FANCG, FANCI, FANCL, FANCM, FBH1, FEN1, FZR1, GEN1, GTF2H3, H2AC12, H2AC25, H2AC4, H2AC8, HDAC1, HDAC2, HDAC3, HELQ, HLTF, HSPA14, HUS1B, IFIH1, IGHMBP2, LIG1, LIG3, LIG4, MAD2L2, MCM3AP, MDC1, MLH1, MLH3, MMS19, MNAT1, MRE11, MRPL2, MSH2, MSH3, MSH6, MUS81, NABP2, NBN, NFATC2IP, NHEJ1, NUP107, NUP133, NUP153, OGG1, PALB2, PBRM1, PFDN4, PIAS1, PIAS2, PIAS3, PIF1, PMS1, PMS2, POLD1, POLD3, POLE, POLG, POLH, POLI, POLK, POLM, POLQ, POMP, PPP2R5A, PPP2R5B, PPP2R5C, PPP2R5D, PPP2R5E, PRDX1, PRDX6, PRKD1, PRKD2, PRKD3, PRKDC, PRRC2A, PRRC2C, PSMD4, PTTG1, RAD1, RAD17, RAD18, RAD23A, RAD23B, RAD50, RAD51, RAD52, RAD54B, RAD54L, RAD54L2, RAD9B, RBBP7, RBBP8, RECQL, RECQL4, RECQL5, REV1, REV3L, RFC5, RIF1, RIGI, RMI1, RMND5A, RMND5B, RNASEH2A, RNF10, RNF168, RNF4, RNF8, RPA1, RPA2, RRM1, RRM2B, SAC3D1, SHPRH, SIRT1, SIRT5, SLC25A39, SLC25A40, SLX4, SMARCA1, SMARCA5, SMC6, SMG5, SMG6, SMG7, SUPT3H, TCEA2, TERT, TIMELESS, TOP3A, TOP3B, TOPBP1, TP53BP1, UBE2A, UBE2B, UBE2N, UBE2NL, UBR1, UBR2, UVSSA, VPS53, WAPL, WDHD1, WDR73, WRN, XAB2, XPA, XPC, XRCC2, XRCC3, XRCC4, XRCC5, XRCC6, ZMIZ1, ZSWIM7

Column: ncomms11256-s9.xlsx-5-Human_Gene; ncomms11256-s9.xlsx-6-List_includes_2
Caption: Supplementary Data 8Combined analysis of mutations, expression, copy number and methylation for human GIS genes in colorectal and ovarian cancer
Genes (77): ABR, APTX, ATAD5, ATM, ATRX, BCR, BRCA1, BRCA2, CCNB1, CCNH, CCNT1, CDC20, CDK7, CHEK2, DHX58, DNAJA2, ERCC1, ERCC6, ERCC8, FANCA, FANCD2, FANCM, FBH1, FZR1, GTF2H1, GTF2H2, GTF2H5, HDAC3, IGHMBP2, LIG3, MAD2L2, MCM3AP, MDC1, MLH1, MMS19, MRE11, MSH2, MSH3, MSH6, MUS81, PALB2, PBRM1, POLG, POLI, POLK, POLL, POLN, POMP, PPP2R5B, PPP2R5E, PRKD2, PRKDC, RAD17, RAD23B, RAD51, RAD51C, REV3L, RIF1, RMND5B, RNASEH2B, RPA1, RPA2, RRM1, SHPRH, SLX4, SMARCA1, SMG6, TOP3A, TOPBP1, TP53BP1, UBR1, WRN, XPA, XRCC4, XRCC6, ZMIZ1, ZSWIM7

Column: ncomms11256-s9.xlsx-7-Human_Gene; ncomms11256-s9.xlsx-8-List_includes_2
Caption: Supplementary Data 8Combined analysis of mutations, expression, copy number and methylation for human GIS genes in colorectal and ovarian cancer
Genes (111): ABR, ACTR8, APTX, ATAD2, ATAD5, ATM, ATR, ATRX, BCR, BLM, BRCA1, BRCA2, BRIP1, BRSK1, CAMKK1, CCNB1, CCNH, CCNT1, CDC20, CDC73, CDK7, CHEK2, CSTF2T, DDB1, DDB2, DHX58, DNA2, DNAJA2, ERCC1, ERCC5, ERCC6, ERCC8, EXO1, FANCA, FANCC, FANCD2, FANCI, FANCL, FANCM, FBH1, FEN1, FZR1, GTF2H1, GTF2H2, GTF2H5, HDAC1, HDAC3, IFIH1, IGHMBP2, LIG3, MAD2L2, MCM3AP, MDC1, MLH1, MMS19, MRE11, MSH2, MSH3, MSH6, MUS81, NUP133, PALB2, PBRM1, PMS1, PMS2, POLG, POLI, POLK, POLL, POLM, POLN, POMP, PPP2R5B, PPP2R5E, PRKD1, PRKD2, PRKD3, PRKDC, RAD17, RAD23B, RAD51, RAD51C, RAD54L, RAD54L2, REV3L, RFC5, RIF1, RMND5B, RNASEH2B, RPA1, RPA2, RRM1, SHPRH, SIRT5, SLX4, SMARCA1, SMG6, TIMELESS, TOP3A, TOPBP1, TP53BP1, UBR1, WAPL, WRN, XPA, XPC, XRCC1, XRCC4, XRCC6, ZMIZ1, ZSWIM7

Column: ncomms11256-s4.xlsx-Gene_list-NEW-Unnamed_2
Caption: Supplementary Data 3List of S. cerevisiae and human GIS genes with S-scores and number of mutations (by type) found in each gene
Genes (245): ABR, ACTR8, ASF1A, ASF1B, ATAD2, ATAD5, ATM, ATR, ATRIP, ATRX, BCR, BLM, BRCA1, BRSK1, BRSK2, CAMKK1, CAMKK2, CCNB1, CCNB2, CCNH, CCNK, CCNT1, CCNT2, CCS, CDC20, CDC20B, CDC50A, CDC50B, CDC73, CDK7, CETN2, CHAF1A, CHAF1B, CHEK1, CHEK2, CHMP6, CHTF18, CLSPN, CRY1, CRY2, CSNK2B, CSTF2, CSTF2T, CUL3, DDB1, DDX11, DHX58, DLD, DNA2, DNAJA2, DNAJA4, DOT1L, DSCC1, EME1, EME2, ERCC1, ERCC4, EXO1, FANCA, FANCB, FANCC, FANCD2, FANCE, FANCF, FANCL, FANCM, FBH1, FEN1, FZR1, GEN1, GTF2H1, GTF2H2, GTF2H3, GTF2H4, H2AC11, H2AC12, H2AC13, H2AC18, H2AC25, H2AC4, H2AC6, H2AC8, H2AJ, H2AX, HDAC1, HDAC2, HDAC3, HDAC8, HLTF, HSPA14, HUS1, HUS1B, IFIH1, IGHMBP2, LIG1, LIG3, LIG4, MAD2L2, MCM3AP, MDC1, MLH1, MLH3, MMS19, MNAT1, MRE11, MRPL2, MSH2, MSH3, MSH6, MUS81, NBN, NFATC2IP, NPRL3, NSMCE2, NUP107, NUP133, NUP153, OGG1, PBRM1, PCNA, PFDN4, PIAS1, PIAS2, PIAS3, PIAS4, PIF1, PMS1, PMS2, POLD1, POLD3, POLE, POLE3, POLG, POLH, POLI, POLL, POLM, POLQ, POMP, PPP2R5A, PPP2R5B, PPP2R5C, PPP2R5D, PPP2R5E, PRDX1, PRDX2, PRDX3, PRDX4, PRDX5, PRDX6, PRKD1, PRKD2, PRKD3, PRKDC, PRRC2A, PRRC2C, PSMD4, PTTG1, RAD1, RAD17, RAD18, RAD23A, RAD23B, RAD50, RAD51, RAD51B, RAD51C, RAD52, RAD54B, RAD54L, RAD54L2, RAD9A, RAD9B, RBBP4, RBBP7, RBBP8, RECQL, RECQL4, RECQL5, REV1, REV3L, RFC5, RIF1, RIGI, RMI1, RMND5A, RMND5B, RNASEH2A, RNASEH2B, RNASEH2C, RNF10, RNF168, RNF4, RNF8, RPA1, RPA2, RPA3, RPA4, RRM1, SAC3D1, SHPRH, SIRT1, SIRT5, SLC25A39, SLC25A40, SLX1A, SLX1B, SMARCA1, SMARCA5, SMC6, SMG5, SMG6, SMG7, SUPT3H, TCEA2, TERT, TIMELESS, TIPIN, TOP3A, TOP3B, TOPBP1, TP53BP1, UBE2A, UBE2B, UBE2N, UBE2NL, UBE2V1, UBE2V2, UBR1, UBR2, VPS53, WAPL, WDHD1, WDR73, WRN, XPA, XPC, XRCC1, XRCC2, XRCC3, XRCC4, XRCC5, XRCC6, ZMIZ1, ZSWIM7

Column: ncomms11256-s4.xlsx-Gene_list-NEW-Unnamed_3
Caption: Supplementary Data 3List of S. cerevisiae and human GIS genes with S-scores and number of mutations (by type) found in each gene
Genes (277): ABR, ACTR8, APLF, APTX, ASF1A, ASF1B, ATAD2, ATAD5, ATM, ATR, ATRIP, ATRX, BCR, BLM, BRCA1, BRCA2, BRIP1, BRSK1, BRSK2, CAMKK1, CAMKK2, CCNB1, CCNB2, CCNH, CCNK, CCNT1, CCNT2, CCS, CDC20, CDC20B, CDC50A, CDC50B, CDC73, CDK7, CETN2, CHAF1A, CHAF1B, CHEK1, CHEK2, CHMP6, CHTF18, CLSPN, CRY1, CRY2, CSNK2B, CSTF2, CSTF2T, CUL3, DCLRE1C, DDB1, DDB2, DDX11, DHX58, DLD, DNA2, DNAJA2, DNAJA4, DOT1L, DSCC1, EME1, EME2, ERCC1, ERCC2, ERCC3, ERCC4, ERCC5, ERCC6, ERCC8, EXO1, FAAP20, FAAP24, FAN1, FANCA, FANCB, FANCC, FANCD2, FANCE, FANCF, FANCG, FANCI, FANCL, FANCM, FBH1, FEN1, FZR1, GEN1, GTF2H1, GTF2H2, GTF2H3, GTF2H4, GTF2H5, H2AC11, H2AC12, H2AC13, H2AC18, H2AC25, H2AC4, H2AC6, H2AC8, H2AJ, H2AX, HDAC1, HDAC2, HDAC3, HDAC8, HELQ, HLTF, HSPA14, HUS1, HUS1B, IFIH1, IGHMBP2, LIG1, LIG3, LIG4, MAD2L2, MCM3AP, MDC1, MLH1, MLH3, MMS19, MNAT1, MPLKIP, MRE11, MRPL2, MSH2, MSH3, MSH6, MUS81, NABP2, NBN, NFATC2IP, NHEJ1, NPRL3, NSMCE2, NUP107, NUP133, NUP153, OGG1, PALB2, PBRM1, PCNA, PFDN4, PIAS1, PIAS2, PIAS3, PIAS4, PIF1, PMS1, PMS2, POLD1, POLD3, POLE, POLE3, POLG, POLH, POLI, POLK, POLL, POLM, POLN, POLQ, POMP, PPP2R5A, PPP2R5B, PPP2R5C, PPP2R5D, PPP2R5E, PRDX1, PRDX2, PRDX3, PRDX4, PRDX5, PRDX6, PRKD1, PRKD2, PRKD3, PRKDC, PRRC2A, PRRC2C, PSMD4, PTTG1, RAD1, RAD17, RAD18, RAD23A, RAD23B, RAD50, RAD51, RAD51B, RAD51C, RAD51D, RAD52, RAD54B, RAD54L, RAD54L2, RAD9A, RAD9B, RBBP4, RBBP7, RBBP8, RDM1, RECQL, RECQL4, RECQL5, REV1, REV3L, RFC5, RIF1, RIGI, RMI1, RMND5A, RMND5B, RNASEH2A, RNASEH2B, RNASEH2C, RNF10, RNF168, RNF4, RNF8, RPA1, RPA2, RPA3, RPA4, RRM1, RRM2B, SAC3D1, SEM1, SHPRH, SIRT1, SIRT5, SLC25A39, SLC25A40, SLX1A, SLX1B, SLX4, SMARCA1, SMARCA5, SMC6, SMG5, SMG6, SMG7, SUPT3H, SWSAP1, TCEA2, TERT, TIMELESS, TIPIN, TOP3A, TOP3B, TOPBP1, TP53BP1, UBE2A, UBE2B, UBE2N, UBE2NL, UBE2V1, UBE2V2, UBR1, UBR2, UVSSA, VPS53, WAPL, WDHD1, WDR73, WRN, XAB2, XPA, XPC, XRCC1, XRCC2, XRCC3, XRCC4, XRCC5, XRCC6, ZMIZ1, ZSWIM7

Column: ncomms11256-s4.xlsx-Gene_list-NEW-Unnamed_4
Caption: Supplementary Data 3List of S. cerevisiae and human GIS genes with S-scores and number of mutations (by type) found in each gene
Genes (267): ABR, ACTR8, APLF, APTX, ASF1A, ASF1B, ATAD2, ATAD5, ATM, ATR, ATRIP, ATRX, BCR, BLM, BRCA1, BRCA2, BRIP1, BRSK1, BRSK2, CAMKK1, CAMKK2, CCNB1, CCNB2, CCNH, CCNK, CCNT1, CCNT2, CCS, CDC20, CDC20B, CDC50A, CDC50B, CDC73, CDK7, CETN2, CHAF1A, CHAF1B, CHEK1, CHEK2, CHMP6, CHTF18, CLSPN, CRY1, CRY2, CSNK2B, CSTF2, CSTF2T, CUL3, DCLRE1C, DDB1, DDB2, DDX11, DHX58, DLD, DNA2, DNAJA2, DNAJA4, DOT1L, DSCC1, EME1, EME2, ERCC1, ERCC2, ERCC3, ERCC4, ERCC5, ERCC6, ERCC8, EXO1, FAAP20, FAAP24, FAN1, FANCA, FANCB, FANCC, FANCD2, FANCE, FANCF, FANCG, FANCI, FANCL, FANCM, FBH1, FEN1, FZR1, GEN1, GTF2H1, GTF2H2, GTF2H3, GTF2H4, H2AC11, H2AC13, H2AC25, H2AC6, H2AX, HDAC1, HDAC2, HDAC3, HDAC8, HELQ, HLTF, HSPA14, HUS1, HUS1B, IFIH1, IGHMBP2, LIG1, LIG3, LIG4, MAD2L2, MCM3AP, MDC1, MLH1, MLH3, MMS19, MNAT1, MPLKIP, MRE11, MRPL2, MSH2, MSH3, MSH6, MUS81, NABP2, NBN, NFATC2IP, NHEJ1, NPRL3, NSMCE2, NUP107, NUP133, NUP153, OGG1, PALB2, PBRM1, PCNA, PEDS1-UBE2V1, PFDN4, PIAS1, PIAS2, PIAS3, PIAS4, PIF1, PMS1, PMS2, POLD1, POLD3, POLE, POLE3, POLG, POLH, POLI, POLK, POLL, POLM, POLN, POLQ, POMP, PPP2R5A, PPP2R5B, PPP2R5C, PPP2R5D, PPP2R5E, PRDX1, PRDX2, PRDX3, PRDX4, PRDX5, PRDX6, PRKD1, PRKD2, PRKD3, PRRC2A, PRRC2C, PSMD4, PTTG1, RAD1, RAD17, RAD18, RAD23A, RAD23B, RAD50, RAD51, RAD51B, RAD51C, RAD51D, RAD52, RAD54B, RAD54L, RAD54L2, RAD9A, RAD9B, RBBP4, RBBP7, RBBP8, RECQL, RECQL4, RECQL5, REV1, REV3L, RFC5, RIF1, RIGI, RMI1, RMND5A, RMND5B, RNASEH2A, RNASEH2B, RNASEH2C, RNF10, RNF168, RNF4, RNF8, RPA1, RPA2, RPA3, RPA4, RRM1, RRM2B, SAC3D1, SEM1, SHPRH, SIRT1, SIRT5, SLC25A39, SLC25A40, SLX1B, SLX4, SMARCA1, SMARCA5, SMC6, SMG5, SMG6, SMG7, SUPT3H, SWSAP1, TCEA2, TERT, TIMELESS, TIPIN, TOP3A, TOP3B, TOPBP1, TP53BP1, UBE2A, UBE2B, UBE2N, UBE2V2, UBR1, UBR2, UVSSA, VPS53, WAPL, WDHD1, WDR73, WRN, XAB2, XPA, XPC, XRCC1, XRCC2, XRCC3, XRCC4, XRCC5, XRCC6, ZMIZ1, ZSWIM7

Column: ncomms11256-s10.xlsx-1-Human_Gene
Caption: Supplementary Data 9Combined analysis of mutations, expression, copy number, and methylation for the human homologs of the 98 new S. cerevisiae GIS genes in colorectal and ovarian cancer
Genes (98): ABR, ACTR8, ATAD2, BCR, BRSK1, BRSK2, CAMKK1, CAMKK2, CCNB1, CCNB2, CCNK, CCNT1, CCNT2, CCS, CDC20, CDC20B, CDC73, CHMP6, CLSPN, CRY1, CRY2, CSNK2B, CSTF2, CSTF2T, DDX11, DHX58, DLD, DNAJA2, DNAJA4, DOT1L, DSCC1, FANCM, FZR1, H2AC11, H2AC12, H2AC13, H2AC18, H2AC25, H2AC4, H2AC6, H2AC8, H2AJ, H2AX, HDAC1, HDAC2, HDAC3, HDAC8, HSPA14, IFIH1, MAD2L2, MCM3AP, MDC1, MLH1, MMS19, MRPL2, MSH6, NFATC2IP, NPRL3, NUP107, NUP133, NUP153, PBRM1, PFDN4, POMP, PPP2R5A, PPP2R5B, PPP2R5C, PPP2R5D, PPP2R5E, PRRC2A, PRRC2C, PSMD4, RBBP8, RIGI, RMI1, RMND5A, RMND5B, RNASEH2B, RNF10, RNF4, RRM1, SAC3D1, SIRT1, SIRT5, SMARCA1, SMARCA5, TCEA2, TIMELESS, TIPIN, UBE2A, UBE2B, UBE2V1, UBE2V2, VPS53, WAPL, WDHD1, XPC, XRCC5

Column: ncomms11256-s10.xlsx-1-Human
Caption: Supplementary Data 9Combined analysis of mutations, expression, copy number, and methylation for the human homologs of the 98 new S. cerevisiae GIS genes in colorectal and ovarian cancer
Genes (99): ABR, ACTR8, ATAD2, BCR, BRSK1, BRSK2, CAMKK1, CAMKK2, CCNB1, CCNB2, CCNK, CCNT1, CCNT2, CCS, CDC20, CDC20B, CDC73, CHMP6, CLSPN, CRY1, CRY2, CSNK2B, CSTF2, CSTF2T, DDX11, DHX58, DLD, DNAJA2, DNAJA4, DOT1L, DSCC1, FANCM, FZR1, H2AC11, H2AC12, H2AC13, H2AC18, H2AC25, H2AC4, H2AC6, H2AC8, H2AJ, H2AX, HDAC1, HDAC2, HDAC3, HDAC8, HSPA14, IFIH1, MAD2L2, MCM3AP, MDC1, MLH1, MMS19, MRPL2, MSH6, NFATC2IP, NPRL3, NUP107, NUP133, NUP153, PBRM1, PFDN4, POMP, PPP2R5A, PPP2R5B, PPP2R5C, PPP2R5D, PPP2R5E, PRRC2A, PRRC2C, PSMD4, RBBP8, RIGI, RMI1, RMND5A, RMND5B, RNASEH2B, RNF10, RNF4, RRM1, SAC3D1, SEM1, SIRT1, SIRT5, SMARCA1, SMARCA5, TCEA2, TIMELESS, TIPIN, UBE2A, UBE2B, UBE2V1, UBE2V2, VPS53, WAPL, WDHD1, XPC, XRCC5

Column: ncomms11256-s10.xlsx-1-Human_1
Caption: Supplementary Data 9Combined analysis of mutations, expression, copy number, and methylation for the human homologs of the 98 new S. cerevisiae GIS genes in colorectal and ovarian cancer
Genes (94): ABR, ACTR8, ATAD2, BCR, BRSK1, BRSK2, CAMKK1, CAMKK2, CCNB1, CCNB2, CCNK, CCNT1, CCNT2, CCS, CDC20, CDC20B, CDC73, CHMP6, CLSPN, CRY1, CRY2, CSNK2B, CSTF2, CSTF2T, DDX11, DHX58, DLD, DNAJA2, DNAJA4, DOT1L, DSCC1, FANCM, FZR1, H2AC11, H2AC13, H2AC25, H2AC6, H2AX, HDAC1, HDAC2, HDAC3, HDAC8, HSPA14, IFIH1, MAD2L2, MCM3AP, MDC1, MLH1, MMS19, MRPL2, MSH6, NFATC2IP, NPRL3, NUP107, NUP133, NUP153, PBRM1, PEDS1-UBE2V1, PFDN4, POMP, PPP2R5A, PPP2R5B, PPP2R5C, PPP2R5D, PPP2R5E, PRRC2A, PRRC2C, PSMD4, RBBP8, RIGI, RMI1, RMND5A, RMND5B, RNASEH2B, RNF10, RNF4, RRM1, SAC3D1, SEM1, SIRT1, SIRT5, SMARCA1, SMARCA5, TCEA2, TIMELESS, TIPIN, UBE2A, UBE2B, UBE2V2, VPS53, WAPL, WDHD1, XPC, XRCC5

Column: ncomms11256-s10.xlsx-2-Human_Gene; ncomms11256-s10.xlsx-3-List_includes_2
Caption: Supplementary Data 9Combined analysis of mutations, expression, copy number, and methylation for the human homologs of the 98 new S. cerevisiae GIS genes in colorectal and ovarian cancer
Genes (186): ABR, ACTR8, APLF, APTX, ATAD2, ATAD5, ATM, ATR, ATRIP, ATRX, BLM, BRCA1, BRCA2, BRIP1, BRSK1, BRSK2, CAMKK2, CCNB1, CCNK, CCNT1, CCNT2, CCS, CDC20B, CDC50A, CDC73, CETN2, CHEK1, CHEK2, CLSPN, CRY1, CRY2, CSNK2B, CSTF2, CSTF2T, DCLRE1C, DDB1, DHX58, DLD, DNA2, DNAJA4, DOT1L, EME1, EME2, ERCC2, ERCC4, ERCC5, ERCC6, EXO1, FAAP24, FANCA, FANCB, FANCC, FANCD2, FANCE, FANCF, FANCG, FANCI, FANCM, FBH1, GEN1, GTF2H3, H2AC12, H2AC25, HDAC1, HDAC2, HDAC3, HELQ, HLTF, HSPA14, IFIH1, IGHMBP2, LIG1, LIG3, LIG4, MAD2L2, MCM3AP, MDC1, MLH1, MLH3, MMS19, MNAT1, MRE11, MRPL2, MSH2, MSH3, MSH6, MUS81, NBN, NFATC2IP, NHEJ1, NUP107, NUP133, NUP153, PALB2, PBRM1, PFDN4, PIAS1, PIAS2, PIAS3, PIF1, PMS1, PMS2, POLD1, POLD3, POLE, POLG, POLH, POLI, POLK, POLM, POLQ, PPP2R5A, PPP2R5B, PPP2R5C, PPP2R5D, PPP2R5E, PRDX1, PRDX6, PRKD1, PRKD2, PRKDC, PRRC2A, PRRC2C, PTTG1, RAD1, RAD17, RAD18, RAD50, RAD51, RAD52, RAD54B, RAD54L2, RAD9B, RBBP7, RBBP8, RECQL, RECQL4, RECQL5, REV1, REV3L, RFC5, RIF1, RIGI, RMI1, RMND5A, RMND5B, RNF168, RNF4, RNF8, RPA1, RPA2, RRM2B, SHPRH, SIRT1, SLC25A39, SLC25A40, SLX4, SMARCA1, SMARCA5, SMC6, SMG5, SMG6, SMG7, SUPT3H, TCEA2, TIMELESS, TOP3A, TOPBP1, TP53BP1, UBE2A, UBE2B, UBR1, UBR2, UVSSA, VPS53, WAPL, WDHD1, WDR73, WRN, XPA, XRCC2, XRCC3, XRCC4, XRCC6, ZMIZ1, ZSWIM7

Column: ncomms11256-s10.xlsx-4-Human_Gene; ncomms11256-s10.xlsx-5-List_includes_2
Caption: Supplementary Data 9Combined analysis of mutations, expression, copy number, and methylation for the human homologs of the 98 new S. cerevisiae GIS genes in colorectal and ovarian cancer
Genes (223): ABR, ACTR8, APLF, APTX, ATAD2, ATAD5, ATM, ATR, ATRIP, ATRX, BCR, BLM, BRCA1, BRCA2, BRIP1, BRSK1, BRSK2, CAMKK1, CAMKK2, CCNB1, CCNB2, CCNK, CCNT1, CCNT2, CCS, CDC20B, CDC50A, CDC73, CETN2, CHAF1A, CHEK1, CHEK2, CHMP6, CHTF18, CLSPN, CRY1, CRY2, CSNK2B, CSTF2, CSTF2T, DCLRE1C, DDB1, DDB2, DDX11, DHX58, DLD, DNA2, DNAJA2, DNAJA4, DOT1L, EME1, EME2, ERCC1, ERCC2, ERCC3, ERCC4, ERCC5, ERCC6, EXO1, FAAP24, FAN1, FANCA, FANCB, FANCC, FANCD2, FANCE, FANCF, FANCG, FANCI, FANCL, FANCM, FBH1, FZR1, GEN1, GTF2H3, H2AC12, H2AC25, H2AC4, H2AC8, HDAC1, HDAC2, HDAC3, HELQ, HLTF, HSPA14, HUS1B, IFIH1, IGHMBP2, LIG1, LIG3, LIG4, MAD2L2, MCM3AP, MDC1, MLH1, MLH3, MMS19, MNAT1, MRE11, MRPL2, MSH2, MSH3, MSH6, MUS81, NABP2, NBN, NFATC2IP, NHEJ1, NUP107, NUP133, NUP153, OGG1, PALB2, PBRM1, PFDN4, PIAS1, PIAS2, PIAS3, PIF1, PMS1, PMS2, POLD1, POLD3, POLE, POLG, POLH, POLI, POLK, POLM, POLQ, POMP, PPP2R5A, PPP2R5B, PPP2R5C, PPP2R5D, PPP2R5E, PRDX1, PRDX6, PRKD1, PRKD2, PRKD3, PRKDC, PRRC2A, PRRC2C, PSMD4, PTTG1, RAD1, RAD17, RAD18, RAD23A, RAD23B, RAD50, RAD51, RAD52, RAD54B, RAD54L, RAD54L2, RAD9B, RBBP7, RBBP8, RECQL, RECQL4, RECQL5, REV1, REV3L, RFC5, RIF1, RIGI, RMI1, RMND5A, RMND5B, RNASEH2A, RNF10, RNF168, RNF4, RNF8, RPA1, RPA2, RRM1, RRM2B, SAC3D1, SHPRH, SIRT1, SIRT5, SLC25A39, SLC25A40, SLX4, SMARCA1, SMARCA5, SMC6, SMG5, SMG6, SMG7, SUPT3H, TCEA2, TERT, TIMELESS, TOP3A, TOP3B, TOPBP1, TP53BP1, UBE2A, UBE2B, UBE2N, UBE2NL, UBR1, UBR2, UVSSA, VPS53, WAPL, WDHD1, WDR73, WRN, XAB2, XPA, XPC, XRCC2, XRCC3, XRCC4, XRCC5, XRCC6, ZMIZ1, ZSWIM7

Column: ncomms11256-s10.xlsx-6-Human_Gene; ncomms11256-s10.xlsx-7-List_includes_2
Caption: Supplementary Data 9Combined analysis of mutations, expression, copy number, and methylation for the human homologs of the 98 new S. cerevisiae GIS genes in colorectal and ovarian cancer
Genes (71): ABR, APTX, ATAD5, ATM, BCR, BRCA1, BRCA2, CCNB1, CCNH, CCNT1, CDC20, CDK7, CHEK2, DHX58, DNAJA2, ERCC1, ERCC6, ERCC8, FANCM, FBH1, FZR1, GTF2H1, GTF2H2, GTF2H5, HDAC3, IGHMBP2, LIG3, MAD2L2, MCM3AP, MDC1, MLH1, MMS19, MRE11, MSH2, MSH3, MSH6, PALB2, PBRM1, POLG, POLI, POLK, POLL, POMP, PPP2R5B, PPP2R5E, PRKD2, PRKDC, RAD17, RAD23B, RAD51, RAD51C, REV3L, RIF1, RMND5B, RNASEH2B, RPA1, RRM1, SHPRH, SLX4, SMARCA1, SMG6, TOP3A, TOPBP1, TP53BP1, UBR1, WRN, XPA, XRCC4, XRCC6, ZMIZ1, ZSWIM7

Column: ncomms11256-s10.xlsx-8-Human_Gene; ncomms11256-s10.xlsx-9-List_includes_2
Caption: Supplementary Data 9Combined analysis of mutations, expression, copy number, and methylation for the human homologs of the 98 new S. cerevisiae GIS genes in colorectal and ovarian cancer
Genes (102): ABR, ACTR8, APTX, ATAD2, ATAD5, ATM, BCR, BRCA1, BRCA2, BRSK1, CAMKK1, CCNB1, CCNH, CCNT1, CDC20, CDC73, CDK7, CHEK2, CSTF2T, DDB1, DDB2, DHX58, DNA2, DNAJA2, ERCC1, ERCC5, ERCC6, ERCC8, EXO1, FANCC, FANCI, FANCL, FANCM, FBH1, FZR1, GTF2H1, GTF2H2, GTF2H5, HDAC1, HDAC3, IFIH1, IGHMBP2, LIG3, MAD2L2, MCM3AP, MDC1, MLH1, MMS19, MRE11, MSH2, MSH3, MSH6, NUP133, PALB2, PBRM1, PMS1, PMS2, POLG, POLI, POLK, POLL, POLM, POLN, POMP, PPP2R5B, PPP2R5E, PRKD1, PRKD2, PRKD3, PRKDC, RAD17, RAD23B, RAD51, RAD51C, RAD54L, RAD54L2, REV3L, RFC5, RIF1, RMND5B, RNASEH2B, RPA1, RRM1, SHPRH, SIRT5, SLX4, SMARCA1, SMG6, TIMELESS, TOP3A, TOPBP1, TP53BP1, UBR1, WAPL, WRN, XPA, XPC, XRCC1, XRCC4, XRCC6, ZMIZ1, ZSWIM7
